Paper: PMC13690404
Source: Rummagene, which extracts columns of genes from supplementary tables. Genes are given as human symbols even where the study used another organism, and not in the table's order.

Column: v1.xml--Nr
Genes (7): C7, C3, C2, C5, C9, C6, C4A
